Paper: PMC2613558
Gene lists read by software from the paper's tables and supplementary files (Rummagene). Names were converted to human gene symbols, whatever the organism studied; row order is not kept.

Column: pone.0004175.s004.doc-0-Gene
Caption: Pluripotency Array (4385344) according to the manufacturer's instructions. For description of primers see supplementary **Tables S4**  (0.04 MB DOC)  Click here for additional data file
Genes (6): GATA3, PAPPA2, CSF2RA, VGLL1, STS, TENT5A

Column: pone.0004175.s001.xls-general_file_accesion_numbers-Gene_Symbol
Caption: enrichment in a specific tissue. A list of the enriched genes is in supplementary **Table S1**  Tissues specific genes according to GNF(0.21 MB XLS)  Click here for additional data file
Genes (476): ZDHHC18, KLRB1, PTX3, COL4A2, CDK5R1, FGG, VNN2, EGFR, IL33R, INHBA, PRL, PSG1, SERPINE1, IMPA2, ADA2, GABRE, FPR1, PGC, GATA3, GZMA, ISM2, MX2, VGLL1, PLPPR4, ICAM1, SERPINA6, GMFG, TRAM2, SOX11, ISG20, CD302, SLC11A1, KRT8, JPT1, GPC3, CD24, TLR1, ITIH1, RRM2, GNAO1, SFTPC, LGALS14, LY96, APOB, CYP3A7, APCS, MSRB1, TAC3, PSG7, LRRFIP1, TNFAIP6, CD14, HRG, PLAC8, SCN3A, HBZ, DPYSL3, SATB2, CAPN6, TACSTD2, HLA-DQA1, CHSY1, S100A4, EPB42, ABCA3, LRRK2, TNFSF10, MUC1, DCX, OPCML, FCGR2A, APOBEC3A, INA, TFR2, LAPTM5, FRZB, COL2A1, FRAT1, SLA, TFPI2, S100A11, CD37, PPP1R18, QPCT, SP110, ITGAM, DUSP6, KRT19, SERPINA7, MAPT, PKIB, ITGB2, RNF149, PRG2, PSG9, IGF2, CPB2, HABP2, GPSM3, RTN1, IL10RA, TGM2, LILRB3, PEG10, PECAM1, TM4SF4, GC, CPS1, CSF2RB, ENC1, CDKN1C, PSG3, CAMK2B, ARHGAP25, FN1, MNDA, HEMGN, PTGER4, CDH5, CRIM1, TAGAP, TIMP2, TYROBP, APOC3, LTB, KCNQ2, IRF1, AGTR1, GAP43, ADAM12, ALPP, HSPB8, NMI, HAL, MAN1C1, SYT1, UGT2B4, SERPINE2, IL1RN, GCM1, PTPRC, GSTA1, HCLS1, CYTH4, CHL1, NFKBIZ, GRIA2, DAB2, RGS18, APOA1, SCN3B, IGFBP1, CD163, COL1A1, CYP4F3, CXCR4, TMEFF1, TDO2, MEST, GYPA, PSG2, EFHD1, GCA, COL3A1, IL6R, GAD1, GPM6B, MAP1B, CASP1, CSF3R, SNAP25, RAB27A, CCL20, LHX2, CXCL2, THBS1, SVEP1, PNMA2, RGL3, FNDC3B, CD300A, FGR, HSD17B2, LYST, ALOX5AP, HP, NELL2, IRF2, OLFM1, CYP4A11, PTPRE, ORM1, GPM6A, TREM1, MS4A6A, FCGR2B, AGR2, ATP10D, DNER, CXCL8, DACT1, PILRA, TIMP3, RGS2, PAPPA, DLK1, GFAP, PTPRD, LCK, IL7R, FRAT2, COL4A1, NSG2, H2AC6, RHAG, SERPINB1, LAMC1, MBP, NKG7, PLG, RARRES1, ALB, KRT23, NDRG4, LBP, R3HDM4, GH2, CTSS, TRIM29, ADGRE2, DPEP2, LIPG, GPNMB, PROK2, EBI3, TMEM35A, APOH, RNASE6, SLC1A3, EPAS1, ADCY1, RASSF5, TARP, KIF5C, EVI2B, HK3, CD48, AFP, BPGM, RIPOR2, MT1F, AQP9, AMBP, KRT18, IL2RG, C14orf132, S100A9, CLDN18, PAH, NRGN, CD53, SNAP91, IGSF6, NREP, IRAG2, TENT5A, HBM, DNAJC6, PF4, FBLN1, COL1A2, ANK2, LAMP3, FNBP1L, DNM3, CRH, ICAM3, STS, LPL, RHD, STK10, SPI1, AHSP, TBX3, ADH1B, PRDM10, S100A8, ITIH2, TNFRSF10C, ELMOD1, FGB, TUSC3, KRT6A, PYCARD, CRMP1, ADH1A, JAML, CORO1A, FABP7, ADGRG6, SLC2A2, RHOBTB3, S100P, DUSP5, CCL5, SOD2, KISS1, PCLAF, CSHL1, PLXNC1, NAP1L3, SYT4, CAV1, GNAZ, S100A12, HSPA6, TCEAL2, EEF1A2, SPP1, SERPINA1, VTN, LCP1, MYT1L, PSG6, SERPINC1, COL5A1, CLEC4A, PSMB9, ADM, THEMIS2, CTSW, CSF1R, COL6A3, LIPC, INSL4, FCER1G, PSG5, FRRS1L, LECT2, TF, PLAC1, DUSP9, MMP11, SLIT1, ARG1, RBP4, LUM, KRT7, CD52, CST7, CLEC7A, AGT, GDF15, RAB11FIP1, GNLY, HSD11B2, TNFRSF1B, CGA, ALAS2, TRD, CSH2, CYP19A1, FABP1, CKLF, SOX4, PSG4, CYTIP, TRIM2, NEFL, CD36, HSD3B1, P2RY13, AIF1, FAR1, PRF1, CSTA, BCL2A1, FBN2, XAGE3, SERPIND1, COL5A2, DLG5, SFTPB, DAPK1, PERP, GZMB, F13A1, ARHGDIB, CLC, APOA2, TGFB1, PHLDA2, TCF21, RAC2, ALPG, ALDOB, NCF4, SELPLG, LYN, HSD17B1, NBEA, BIN2, UCHL1, NAV3, ESAM, MFAP5, HPX, FGL1, PIK3CD, LST1, CSH1, MYO1F, DPYD, CX3CR1, SLC16A3, KNG1, DSP, SELL, FGD3, NCAM1, MT1E, DKK1, TGFBR3, MEF2C, ALOX5, STMN2, TTR, GYPE, PSD3, CYP11A1, IL18RAP, COL15A1, PSMB8, NCF2, CDA, PTPRF, HPR, LILRA2, PAGE4, BCL11A, CCR1, PPBP, ARRB2, SEMA3B, F2, FGL2, SERPINA5, NETO2, TFAP2A, PLAGL1, ITIH3, CXCR2, AHSG, TFPI, POSTN, KRT6B, STMN4, C3, CD3E, PSG11, HMGCS2, HCAR3, CDC42EP3, EGFL6, RHCE, CLIC3, NFE2, CNR1, SDC1, FGA, HCK, CD200, PTPRZ1, CDH1, IGFBP3, LILRB2

Column: pone.0004175.s001.xls-general_file_accesion_numbers-Fetal_Brain
Caption: enrichment in a specific tissue. A list of the enriched genes is in supplementary **Table S1**  Tissues specific genes according to GNF(0.21 MB XLS)  Click here for additional data file
Genes (94): DPYSL3, SPP1, PLPPR4, PSD3, NDRG4, EEF1A2, RPS26, SYT4, CD24, GNAO1, RUFY3, OLFM1, GAD1, MLLT11, ANK2, DNER, HBG2, DCLK1, CRMP1, DNAJC6, PTPRZ1, MAPT, HBG1, STMN4, GNAZ, ELMOD1, BCL11A, SOX11, NAP1L3, SOX4, PNMA2, TMEFF1, CXCL8, FRRS1L, SNAP25, KCNQ2, SLIT1, NBEA, OPCML, ENC1, SCG5, CNR1, STMN2, CAMK2B, MEF2C, GPM6B, UCHL1, CDK5R1, REEP1, FOXG1, NSG2, DCX, LPL, SATB2, GFAP, INA, DYNC1I1, TRIM2, FNBP1L, ASTN1, CNRIP1, KIF5C, CHL1, PTPRD, SCN3A, NEFL, ADCY1, LHX2, SYT1, NMNAT2, NCAM1, TMEM35A, SLC1A3, NCAN, NELL2, DNM3, GABBR2, TCEAL2, SCN3B, KLC1, GPM6A, DACT1, NREP, RTN1, NETO2, MYT1L, JPT1, MAP1B, C14orf132, GRIA2, FABP7, NAV3, SNAP91, GAP43

Column: pone.0004175.s001.xls-general_file_accesion_numbers-Fetal_Liver; pone.0004175.s001.xls-Sheet1-Unnamed_2
Caption: enrichment in a specific tissue. A list of the enriched genes is in supplementary **Table S1**  Tissues specific genes according to GNF(0.21 MB XLS)  Click here for additional data file
Genes (86): HEMGN, AFP, TM4SF4, HBM, RHAG, LECT2, SLC2A2, FGG, PEG10, RRM2, AHSP, PRDM10, CPB2, GC, CYP3A7, FGA, SERPINA6, GSTA1, TDO2, VTN, ADH1A, HBG1, ALDOB, CD36, RBP4, HSD17B2, LIPC, HAL, APOA2, DLK1, PAH, SERPINA1, IGFBP1, APOC3, EPB42, UGT2B4, FABP1, TF, GYPE, HABP2, SERPINA5, GPC3, ARG1, COL3A1, ITIH2, PPBP, HBG2, APOH, FGB, LBP, HPR, HBZ, RHCE, IGF2, SERPIND1, HP, AMBP, HRG, AHSG, COL2A1, SERPINA7, KNG1, PCLAF, CYP4A11, CPS1, ORM1, AGT, ALAS2, PLG, TTR, APOA1, APOB, SLC25A37, HMGCS2, TFR2, SERPINC1, GYPA, MT1F, FGL1, RHD, HPX, ITIH3, ITIH1, COL1A1, ALB, F2

Column: pone.0004175.s001.xls-general_file_accesion_numbers-Fetal_Lung; pone.0004175.s001.xls-Sheet1-Unnamed_4
Caption: enrichment in a specific tissue. A list of the enriched genes is in supplementary **Table S1**  Tissues specific genes according to GNF(0.21 MB XLS)  Click here for additional data file
Genes (82): KRT18, APOH, AHSG, FGA, HBZ, AMBP, MUC1, COL6A3, CDH5, COL5A2, HBG1, ADH1B, S100P, RARRES1, TF, ICAM1, HBM, THBS1, IGF2, AFP, AGT, CDH1, APOC3, EGFL6, VTN, APOB, COL4A2, DEFA3, TFPI, SPP1, HPR, PTX3, S100A9, C3, APOA1, NID1, CXCL2, NFKBIZ, RBP4, COL1A1, CD163, GPC3, COL4A1, FGL1, PGC, POSTN, ALB, APOA2, KRT19, DLK1, TACSTD2, ALAS2, COL3A1, HBG2, COL5A1, APCS, CCL20, CLDN18, ORM1, SFTPC, SERPINE1, SFTPB, TNFAIP6, GPRC5A, MT1E, CXCL8, ITIH3, HP, FGG, TCF21, SERPINC1, GC, COL1A2, S100A8, SERPINA1, LUM, KRT7, LAMC1, LAMP3, ABCA3, AGR2, CAV1

Column: pone.0004175.s001.xls-general_file_accesion_numbers-PLACENTA
Caption: enrichment in a specific tissue. A list of the enriched genes is in supplementary **Table S1**  Tissues specific genes according to GNF(0.21 MB XLS)  Click here for additional data file
Genes (147): IMPA2, EGFR, GABRE, FN1, INHBA, FNDC3B, COL3A1, INSL4, LAMC1, PRG2, IL33R, SDC1, TFAP2A, KRT23, DAB2, PSG2, FAR1, DAPK1, HSD11B2, COL1A1, COL4A2, ADGRG6, GH2, PKIB, EBI3, DLK1, PSG4, TRAM2, ALPP, LIPG, CRIM1, TFPI2, XAGE3, PSG3, ALPG, PEG10, IGFBP3, GATA3, CAV1, PAPPA, GDF15, KRT19, COL6A3, SVEP1, PSG7, ESAM, KRT6B, CSH2, KRT6A, EFHD1, ISM2, EPAS1, COL15A1, TFPI, MAN1C1, ADM, EGFL6, ADAM12, IGFBP1, CDH5, KRT18, FBN2, VGLL1, PRL, SLC44A2, HSPB8, CRH, NID1, HBG1, TBX3, S100P, CSF3R, GH1, PLAGL1, AGTR1, EXPH5, COL4A1, KRT8, HMGXB3, DSP, CHSY1, CYP19A1, KISS1, TIMP2, CD200, COL1A2, PSG1, CSF1R, MEST, FBLN1, CSH1, SERPINE1, SEMA3B, TUSC3, CGA, LUM, MMP11, CD14, DUSP5, DKK1, GCM1, PHLDA2, PAGE4, MFAP5, HSD3B1, CAPN6, LGALS14, TGFB1, TIMP3, DUSP9, BPGM, ATP10D, PECAM1, TAC3, PLAC1, PSG5, CD93, FRZB, GPNMB, PSG6, GPC3, CYP11A1, CSHL1, TGFBR3, RHOBTB3, SPP1, DLG5, PSG11, CDH1, SERPINE2, TENT5A, PTPRF, PERP, STS, HBG2, CSF2RB, TRIM29, HSD17B1, TACSTD2, CDKN1C, PSG9, CLIC3, TGM2, KRT7, F13A1, IGF2, HSD17B2

Column: pone.0004175.s001.xls-general_file_accesion_numbers-Whole_blood; pone.0004175.s001.xls-Sheet1-Unnamed_8
Caption: enrichment in a specific tissue. A list of the enriched genes is in supplementary **Table S1**  Tissues specific genes according to GNF(0.21 MB XLS)  Click here for additional data file
Genes (191): S100P, NCF4, TAGAP, RAB11FIP1, MBP, SLC11A1, PPP1R18, RASSF5, H2AC6, PSMB9, S100A9, KLRB1, SERPINB1, SIRPA, EVI2A, SLA, FCGR2B, HBG1, CCR1, IL1RN, DUSP6, PTGER4, IGSF6, BIN2, S100A8, ARRB2, ITGB2, PPBP, HCAR3, CYTIP, FPR2, CLEC7A, RGS2, ISG20, CXCR2, EVI2B, FRAT2, PLXNC1, NIBAN1, IRF1, FCGR2A, BCL2A1, CTSW, LILRB3, IL6R, TNFRSF1B, SELL, IMPA2, GPSM3, PRF1, CLEC4A, SLC16A3, NRGN, LCP1, LST1, IL7R, PSMB8, CYP4F3, PTPRC, TLR1, CKLF, VCAN, CASP1, PROK2, TREM1, TRD, CFP, MX2, CD37, PTPRE, ARHGAP45, P2RY13, ADGRE2, VNN2, CX3CR1, GZMA, NFE2, LTB, VSIR, SERPINA1, NCF2, LCK, HBG2, IL10RA, ARHGAP25, FRAT1, HK3, HCLS1, CD14, CORO1A, CSF2RB, SELPLG, IRF2, TNFAIP6, CDA, GZMB, TNFSF10, CXCR4, THEMIS2, FGR, IL18RAP, CDC42EP3, PLAC8, CD300A, SPI1, RGL3, CD48, IL2RG, CTSS, CD3E, SP110, TNFRSF10C, FCGR3A, RGS18, DPEP2, GCA, MYO1F, C5AR1, LILRB2, MSRB1, CLC, CCL5, TRAF3IP3, HSPA6, CYTH4, CSTA, S100A4, IRAG2, SOD2, ALOX5AP, DEFA3, S100A12, HLA-DQA1, CST7, CSF3R, RNF149, PILRA, LAPTM5, FPR1, RIPOR2, PF4, RAC2, TMEM176B, DPYD, LYN, LRRK2, NKG7, FERMT3, GNLY, TYROBP, CCR2, FCER1G, LY96, S100A11, R3HDM4, CD302, PYCARD, ZDHHC18, LILRA2, NAMPT, CD93, JAML, MNDA, CD52, AIF1, MS4A6A, ADA2, APOBEC3A, HCK, ICAM3, NCF1, ALOX5, ITGAM, LRRFIP1, PIK3CD, LYST, ARHGDIB, RNASE6, GMFG, NMI, TGFB1, QPCT, TARP, FGD3, RAB27A, PECAM1, STK10, CD53, MGAM, AQP9, FGL2

Column: pone.0004175.s001.xls-Sheet1-Supplementary_Table_1
Caption: enrichment in a specific tissue. A list of the enriched genes is in supplementary **Table S1**  Tissues specific genes according to GNF(0.21 MB XLS)  Click here for additional data file
Genes (96): GABBR2, DNAJC6, NSG2, TCEAL2, ANKRD46, REEP1, RTN1, ADCY1, JPT1, CAMK2B, NAP1L3, STMN4, PLPPR4, SYT4, KLC1, ENC1, SNAP91, NEFL, SYT1, SLIT1, CRMP1, NCAM1, EEF1A2, NELL2, SATB2, SCG5, ANK2, GNAZ, CXCL8, ELMOD1, BCL11A, DACT1, SOX11, HBG2, CD24, PTPRZ1, GFAP, TMEM35A, DCX, FABP7, SOX4, TRIM2, NAV3, ASTN1, NDRG4, MYT1L, RPS26, DNM3, C14orf132, KCNQ2, DCLK1, DYNC1I1, SCN3B, CDK5R1, CHL1, GAD1, GPM6B, NBEA, PNMA2, RUFY3, INA, FRRS1L, SPP1, CNR1, MLLT11, TMEFF1, LPL, DPYSL3, DNER, LHX2, GNAO1, MEF2C, CNRIP1, SCN3A, UCHL1, NREP, GAP43, STMN2, SLC1A3, MAP1B, SNAP25, FUT9, PTPRD, OLFM1, NMNAT2, HBG1, NCAN, MAPT, NETO2, FNBP1L, FOXG1, OPCML, PSD3, GRIA2, KIF5C, GPM6A

Column: pone.0004175.s001.xls-Sheet1-Unnamed_6
Caption: enrichment in a specific tissue. A list of the enriched genes is in supplementary **Table S1**  Tissues specific genes according to GNF(0.21 MB XLS)  Click here for additional data file
Genes (148): LIPG, PSG3, SVEP1, MAN1C1, MEST, IGFBP3, KRT19, DLG5, CD93, TIMP2, DLK1, ALPG, CDH1, SPP1, PAGE4, KRT8, PSG9, PSG11, HSPB8, HSD17B1, RHOBTB3, EGFR, TGFBR3, CSF1R, CAV1, IMPA2, FN1, XAGE3, BPGM, PSG5, DKK1, COL15A1, CDKN1C, TRIM29, MMP11, CAPN6, IGFBP1, GABRE, FNDC3B, CYP11A1, GH1, CD200, KRT18, LAMC1, SERPINE1, VGLL1, TACSTD2, FBN2, MFAP5, TENT5A, COL4A2, HBG2, INSL4, TBX3, AGTR1, PSG4, DAPK1, HSD17B2, PERP, GATA3, CSH1, DUSP5, FRZB, PSG6, CDH5, SLC44A2, DSP, ESAM, SERPINE2, COL3A1, TAC3, ADAM12, PSG2, CSH2, CRH, PKIB, COL4A1, CD14, KRT23, GCM1, HSD11B2, GPC3, TGFB1, STS, CGA, DAB2, ALPP, TRAM2, IL33R, PRG2, KRT7, EFHD1, DUSP9, PLAC1, SEMA3B, MAFF, FAR1, S100P, PLAGL1, GPNMB, NID1, PSG7, SDC1, PAPPA2, ISM2, COL6A3, GH2, KRT6A, F13A1, TUSC3, KRT6B, HSD3B1, CRIM1, EXPH5, ATP10D, KISS1, CYP19A1, CSF2RB, TFPI2, CSF3R, CLIC3, COL1A2, PTPRF, INHBA, PEG10, IGF2, GDF15, LGALS14, EGFL6, COL1A1, ADGRG6, PHLDA2, HBG1, LUM, PRL, TGM2, TFAP2A, TIMP3, PAPPA, TFPI, CHSY1, PECAM1, PSG1, EPAS1, EBI3, ADM, FBLN1, CSHL1

Column: pone.0004175.s002.xls-fetal_BRAIN_50x-Unnamed_3
Caption: in vivo and in vitro differentiation was the placenta see Figure 3A. (see supplementary **Table S2**)  Placental genes higher in XX cells than in XO cells(0.03 MB XLS)  Click here for additional data file
Genes (27): DAB2, TRAM2, FNDC3B, EPAS1, CDKN1C, CAPN6, ATP10D, TFAP2A, SPP1, HSPB8, CRIM1, SDC1, TFPI2, TENT5A, PERP, COL1A1, TGFBR3, MFAP5, STS, IGF2, RHOBTB3, TGM2, ALPG, TIMP3, SERPINE1, ADAM12, FN1
